Paper: PMC12219569
Gene lists read by software from the paper's tables and supplementary files (Rummagene). Names were converted to human gene symbols, whatever the organism studied; row order is not kept.

Column: 41598_2025_Article_7763.nxml-Table_1-Gene
Genes (10): ADAMTS18, SLC7A11, SLC7A14, TFEC, ZSCAN31, ABCA1, HMOX1, ABCC3, NQO1, TNFSF15

Column: 41598_2025_Article_7763.nxml-Table_2-Gene
Genes (10): CD14, COL21A1, CBLN2, MT1M, BDKRB2, C6orf132, TXNIP, S1PR4, DHCR24, CCL23
